Paper: PMC10806268 (part 83 of 167)
Source: Rummagene, which extracts columns of genes from supplementary tables. Genes are given as human symbols even where the study used another organism, and not in the table's order.

Column: mmc5.xlsx-h_all_v2022_1_Hs_symbols-Unnamed_245
Genes (797): ABCA1, ABCA2, ABCG4, ABHD17A, ABHD5, ABLIM3, ACACB, ACSL4, ACTA2, ACTG1, ACVR1, ACY1, ADAM22, ADAMTS1, ADISSP, ADRA2A, ADRA2B, AGTR1, AHCTF1, AIM2, AK8, AKAP12, ALDH1A2, ALDH1A3, ALK, ALX4, ANK3, ANKRD1, ANKRD2, ANKRD27, AP3B1, APC, APOA1, APOB, APOE, APOL1, ARHGAP11B, ARHGAP24, ARHGAP4, ARHGAP8, ARRB2, ARSB, ARV1, ASH1L, ATF4, ATG2A, ATG3, ATG9A, ATP13A4, ATP1B3, ATP2B1, ATP2B3, ATP6V0C, ATP6V0D2, ATP6V1A, ATP6V1B2, ATP7A, ATP7B, AUNIP, AVL9, BAD, BAG6, BARX2, BBS7, BCCIP, BCR, BGN, BHLHA15, BMS1, BNIP1, BOD1L1, BOP1, BPHL, BRIX1, BRSK2, BTC, BTRC, C5AR2, CACNA1G, CACNB4, CALM1, CAND2, CAPN2, CAPRIN2, CAPZA1, CAPZB, CARD18, CASP1, CASR, CAT, CAV1, CBLB, CBLL2, CBX7, CCDC50, CCDC80, CCDC88B, CCL2, CCL21, CCL5, CCN1, CCNB1IP1, CCSAP, CCT3, CD14, CD207, CD36, CD81, CDC27, CDH24, CDK1, CDK5R1, CDK5RAP2, CDT1, CENPW, CEP131, CEP57, CFLAR, CHMP7, CHP2, CHRNA1, CHUK, CIAO3, CKAP2, CKAP5, CLDN22, CLDN5, CLEC12B, CLEC4E, CLEC5A, CLIP1, CLTRN, CMC1, CNIH2, CNKSR3, CNOT9, CNTN2, CNTN5, CNTRL, COL24A1, COMMD1, COX18, CREBBP, CRIM1, CRISPLD2, CRTC3, CSF2, CSF3, CST11, CST7, CSTL1, CTNNBIP1, CWC25, CX3CL1, CXADR, CYBA, CYC1, CYLD, CYP1B1, CYP4A11, CYP8B1, DACH1, DACT1, DAD1, DAG1, DBH, DCX, DDT, DDX1, DDX11, DDX25, DDX43, DEFB107B, DERA, DGKK, DHCR24, DHTKD1, DHX34, DHX37, DHX9, DIO1, DIS3, DISC1, DLG1, DLG4, DLL1, DLL4, DMP1, DNAJC13, DNM3, DOCK2, DPM3, DTL, DTNB, DTNBP1, DUOX2, DUSP1, DUSP22, DUSP29, E2F1, ECEL1, ECHDC1, EDN1, EDNRB, EEF1B2, EFNB3, EGR3, EHD2, EIF4E, EIF4E1B, EIF4E2, EIF5A, EIF5AL1, ENO1, ENOPH1, EP300, EPB41L5, EPHA1, EPHA3, EPHB1, EPHB4, EPN2, EPRS1, ERCC4, EREG, ETV4, ETV5, EXOC3, EXOC6B, EZH2, EZR, FARP2, FBXL13, FBXL6, FBXO21, FBXO31, FBXO39, FBXO6, FBXO7, FERMT1, FFAR4, FGA, FGB, FGF13, FGF19, FGF21, FGF7, FH, FLII, FLOT2, FMR1, FNTA, FOXA1, FOXC2, FOXE1, FOXO1, FOXO3, FRZB, FXYD2, FYN, FZD2, FZD5, GABRB1, GABRR2, GABRR3, GAN, GARS1, GAS6, GATA1, GATA3, GATA4, GATAD2B, GCHFR, GDAP1, GDF2, GEMIN4, GGA3, GH1, GIPR, GJC2, GK, GLDC, GNAI2, GNAZ, GNG2, GNGT1, GOLGA2, GPER1, GPI, GPM6A, GPR183, GPR4, GPX4, GRB10, GRIK1, GRM2, GSTM1, GSTM2, H2BC6, H3C2, H4C11, H6PD, HAND2, HCN3, HCRT, HEPACAM2, HHEX, HIF1A, HIGD1A, HLA-A, HLA-DOA, HMCES, HMGCS1, HMGN3, HNRNPK, HOXB4, HOXC11, HPRT1, HRH1, HSD17B10, HSF1, HSP90AB1, HSPA2, IDO1, IFFO1, IFNB1, IFNK, IFT20, IGFBP1, IGFBP4, IGLL1, IHH, IL15, IL1A, IL2, IL27, IL33, IL4, IL4I1, INPP5D, INPP5E, INPP5F, INPP5K, INSRR, INTS6L, IPO4, IRF4, ISG15, ISL1, ITGA2, ITGAE, ITGB2, ITGB4, ITPKC, JAG1, JAG2, JAK2, JARID2, KCNA4, KCNH6, KCNJ11, KCNJ2, KCNJ4, KCNK2, KDM4A, KDM4C, KIF13A, KIF23, KIF2B, KIF5A, KIR2DL4, KL, KLC1, KMT2E, KRT10, KRT23, LACRT, LAMP2, LCK, LDAH, LEF1, LHCGR, LHFPL5, LIF, LIMD1, LIN28B, LINGO4, LMAN2L, LMNB1, LOX, LRFN2, LRFN3, LRRC1, LRRC49, LRRD1, LRSAM1, LSM6, LTC4S, LTF, LUC7L3, LY9, MAD2L1BP, MAGEB6, MAGEL2, MALRD1, MAP1B, MAP2K1, MAP3K11, MAP3K5, MAPT, MCL1, MCM3AP, MCM5, MCM6, MCMDC2, MCUB, MEN1, METTL14, MGAT1, MICU2, MID1, MIF, MKKS, MKRN2, MLIP, MLX, MMP2, MMP8, MOXD1, MPP1, MRPL36, MRPL46, MT-ND4L, MTMR7, MTUS1, MUC15, MYC, MYH10, MYO10, MYOC, MYOG, MZT1, N4BP1, NAA11, NABP1, NBEA, NDUFA1, NDUFA8, NDUFS5, NEK10, NEURL1B, NF1, NFE2, NFE2L2, NFIL3, NFRKB, NHEJ1, NHSL2, NIFK, NIN, NKIRAS2, NLRP7, NLRX1, NMT1, NMT2, NODAL, NOL8, NOS1AP, NPAS2, NPY, NPY2R, NQO1, NR2F2, NR2F6, NR3C1, NRDC, NRG2, NRN1, NRP1, NRP2, NSD1, NSG1, NT5C2, NTNG1, NTRK1, NTRK2, NUDT16, NUF2, ODAM, OPN1SW, OR10R2, OR2B2, OR2F2, OR52A5, OR52B6, OR56A5, OR6C2, OR7D2, OR9I1, OSM, OVOL1, OXT, P2RX2, P2RY1, P2RY2, PACSIN1, PAF1, PAK1, PALD1, PAPSS1, PATZ1, PBK, PC, PCID2, PCK2, PCSK1N, PCSK4, PCSK7, PDE12, PDE6D, PDGFRA, PDX1, PEX5, PFKFB2, PFKFB4, PHETA2, PHF24, PHLDA2, PIGB, PIGS, PIK3R2, PIK3R3, PIN4, PINX1, PITPNC1, PKD1, PLA2R1, PLCB1, PLD3, PLEK, PLEKHA1, PLEKHA8, PLN, PLPPR5, PLS3, PLSCR5, PLXNB2, PML, PODXL, POU1F1, POU4F1, PPP1R14D, PPP1R1B, PPP1R35, PPP2CA, PPP3CA, PPP3CC, PPP4R3C, PRAM1, PRCP, PREX2, PRKAA2, PRKCB, PRKCQ, PRKD1, PRKDC, PRKN, PRNP, PSG9, PSMD11, PSMD12, PSMD3, PSMD4, PSME4, PTEN, PTGER2, PTGS2, PTK2B, PTPN22, PTPN23, PTPN3, PTPRD, PTPRH, PTPRJ, PTPRR, PXN, PYCARD, RAB5A, RAB8A, RAB8B, RAD21, RALGDS, RAP1GAP, RARA, RASSF2, RBM24, RBM38, RBPMS2, RDX, RET, REV1, RHBDL2, RHOB, RHOG, RHPN2, RICTOR, RNF144B, RNF216, RNF31, RPS19, RPS6KA6, RSPH6A, RYR2, S100A10, S100A7, SAMD8, SAMHD1, SASH1, SASH3, SCN1B, SCX, SDHA, SEMA3E, SEMA5A, SEMA6A, SEPTIN4, SEPTIN5, SERPINE1, SET, SETD5, SF1, SH3RF1, SHTN1, SIK1, SIN3A, SIPA1, SIPA1L1, SIRT2, SKA1, SKA2, SLAMF8, SLC10A1, SLC10A4, SLC17A5, SLC1A1, SLC1A2, SLC1A3, SLC1A4, SLC25A18, SLC25A21, SLC25A23, SLC25A34, SLC30A5, SLC30A6, SLC35B4, SLC4A4, SLC8A3, SLCO2B1, SLFN13, SLIT3, SMARCC1, SMC3, SMG6, SMN1, SMO, SMOC2, SMPD2, SMUG1, SORL1, SOS1, SOX11, SPAAR, SPHK1, SPINK1, SPX, SRC, SREBF1, SREBF2, SRF, SRPK1, SRPRA, SSH2, SSR4, ST6GAL1, ST6GALNAC3, ST8SIA4, STAT1, STAT5B, STEAP2, STMN1, STRA6, STX1A, STX5, SURF6, SYNDIG1, SYNJ2BP, SYT11, SYT5, SYTL4, TAB2, TAF1, TAFA5, TBC1D5, TBXA2R, TCF15, TCL1B, TDP2, TEP1, TESK1, TFAP2A, TLR4, TLR7, TLR9, TMEM14B, TMEM165, TMEM38B, TMEM59, TMEM63C, TMEM64, TMF1, TMPRSS2, TMPRSS6, TMTC1, TNFAIP3, TNFAIP6, TNFRSF11A, TNFRSF19, TNFRSF1A, TNFSF11, TNFSF14, TOMM20, TOR1A, TP53, TPM1, TPR, TRAF4, TRAPPC13, TREM2, TRIB2, TRIB3, TRIM21, TRIM26, TRIM68, TRPC4, TRPC4AP, TRPC6, TRPM2, TRPV2, TSPO, TSPYL5, TSR2, TWSG1, UBAP1L, UBE2B, UBE2D3, UBE2I, UBE2U, UBIAD1, UGT1A4, UHMK1, UMOD, UPP2, UQCC3, USP36, USP9X, VAMP7, VDAC1, VEGFC, VGF, VIP, VKORC1L1, VSTM2A, VWA1, WASHC2C, WDR11, WNT11, WNT3A, WNT4, WNT7A, WNT9A, WT1, WWC1, XBP1, XRCC1, YARS2, YBX1, YWHAH, ZDHHC5, ZFHX3, ZFP36L1, ZFP36L2, ZNF384, ZNF419, ZNF516, ZNF584, ZNF609, ZNF688

Column: mmc5.xlsx-h_all_v2022_1_Hs_symbols-Unnamed_246
Genes (790): ABCC3, ABHD6, ABI3, ABL1, ACADM, ACAN, ACOT9, ACTL6A, ADAMTS1, ADAMTS3, ADIPOQ, ADRB2, AGO2, AIFM3, AKT1, ALDOC, ALG8, ALOX5, AMBRA1, AMELX, AMELY, ANKFN1, ANKLE2, AP4M1, APC, APEX1, APLNR, APOB, APOC1, APOH, APP, APPL2, ARHGEF2, ARL2, ARL3, ARL6, ARL8A, ASXL1, ATM, ATP2A2, ATP2C1, ATP6V1B1, ATP6V1C1, ATP6V1C2, ATP7A, ATRAID, AUTS2, AXL, B2M, B3GNT5, B4GAT1, BAG4, BAP1, BAX, BAZ2A, BBS12, BBS4, BCL2L1, BDKRB1, BIN1, BIRC5, BLOC1S4, BLZF1, BMP4, BOLA2B, BRCA2, BRD7, BRIP1, BRSK1, C3, CACHD1, CACNA2D3, CALB1, CALCR, CALHM4, CALM3, CAMK2D, CANX, CAPN3, CAPRIN2, CASK, CASP8, CCDC22, CCDC93, CCL23, CCL5, CCL8, CCN3, CCNE1, CD177, CD1A, CD33, CD74, CDA, CDC14B, CDC34, CDC6, CDH22, CDK12, CDY2A, CEACAM6, CELSR2, CEP152, CFAP53, CHAD, CHADL, CHAF1B, CHCHD10, CHD7, CHEK2, CLASP2, CLCA1, CLEC7A, CLEC9A, CLIP3, CNNM4, CNOT2, CNTN5, COL28A1, COPB1, CPAP, CPEB1, CRB1, CRIP1, CRYL1, CSE1L, CSF1R, CSF2RA, CSK, CST3, CTDP1, CTNNBL1, CTSA, CTSH, CUL9, CX3CR1, CXCL12, CXCL16, CXCR4, CYB5A, CYP27B1, CYP2A7, CYP4B1, CYP4X1, DAB2, DBNL, DBR1, DCTN1, DCTN5, DDIT3, DDX3X, DDX4, DDX5, DEDD2, DEFB104B, DERL2, DGKQ, DHX34, DIP2B, DIPK2A, DKK1, DKKL1, DLG1, DLGAP3, DLX1, DLX3, DMTN, DNAAF6, DPF1, DPP4, DSCAM, DSE, DUSP3, DYRK1B, E2F1, ECM1, ECT2, EDN3, EEF1D, EEF2K, EFL1, EFNA1, EIF2B5, EIF2S1, EIF3E, EIF4A3, EIF4G1, ELAC1, ELAVL1, ELAVL4, ELK1, ELL3, EML5, ENPEP, ENTHD1, ENTPD5, EPB41, EPHA4, EPHB2, EPHB6, EPM2AIP1, ERBIN, ERCC1, ERFE, ESPL1, ETNK2, ETV6, EVI2B, EXOC6, EXOSC7, EXOSC9, EXPH5, EZR, F10, F5, FADS1, FAM168A, FASN, FAT4, FBLN1, FBN2, FBXL5, FBXO38, FBXO4, FERMT1, FERRY3, FGB, FGF1, FGF8, FGFR1, FGFRL1, FGG, FGR, FLNA, FLOT1, FMC1, FN1, FNBP1L, FOXJ3, FRK, FSAF1, FSCN1, FURIN, FXYD5, FXYD6, FYN, FZD2, FZR1, G6PD, GABRB2, GAL, GAS6, GATA2, GATA6, GBA1, GCNT2, GDF10, GFI1, GH2, GINS2, GIT1, GLE1, GLTP, GNA13, GNA14, GNB1, GNB2, GNG12, GNGT2, GNL3, GOLGA6B, GOLPH3, GPCPD1, GPER1, GPLD1, GPM6B, GRB14, GRID2, GRIK2, GRIN2C, GRM3, GRM5, GSTM2, H2AC20, H2BC12, H3C3, H3C4, H4C6, HACD1, HACD3, HAUS7, HECW1, HEY2, HIF1A, HIF3A, HIP1R, HLA-DMA, HLA-DOB, HMGCS2, HNF4A, HOXD1, HPCA, HPN, HPRT1, HRAS, HRH1, HRH2, HTR1A, HTR2A, HTRA4, IDH1, IFT38, IGF2, IGFBP2, IHH, IKBKG, IL16, IL18, IL18BP, IL1B, IL1RN, IL4I1, IL6, IL7, ILDR1, INA, INPPL1, IRAK1, IRF7, IRGM, IRS1, IRS4, IST1, ITGA2, ITGAL, ITGB1, ITGB5, ITPR1, JAK2, JAK3, JKAMP, JUN, JUP, KCNA5, KCNJ12, KCNJ3, KCNJ5, KCNN1, KCNU1, KCTD7, KIF5B, KIR3DL1, KMT2E, KMT5A, KNTC1, KPNB1, KRT12, KRT32, LACRT, LAMP1, LARP4B, LCK, LCN1, LCN2, LCP1, LEP, LGMN, LIPE, LMO1, LPAR1, LRP2, LVRN, MACROH2A2, MAD2L1, MAFB, MAG, MAP2K2, MAP3K10, MAP3K11, MAPK1, MAPKAPK3, MAPT, MARCHF5, MARCHF7, MARK1, MARK4, MBLAC2, MCC, MCM6, MCM7, MCM9, MCOLN1, MECR, MED15, MEN1, MET, METTL21C, MFSD2A, MICALL2, MKI67, MKRN2, MLH1, MLXIP, MMP25, MMP8, MMP9, MORC2, MPP2, MRC2, MRGBP, MRPL14, MRPL2, MRPL34, MSL1, MT-ND5, MT3, MTMR4, MTOR, MTURN, MUL1, MYD88, MYH11, MYO10, MYO9A, MYOD1, N4BP1, NDEL1, NDFIP1, NDN, NDRG4, NDST4, NDUFA2, NDUFA9, NDUFC2, NDUFS6, NECTIN3, NEK6, NF2, NFIL3, NKX2-1, NKX2-8, NLGN2, NLRC4, NMUR1, NOC2L, NOCT, NOLC1, NONO, NOP53, NOS1, NOS2, NOTCH1, NOTCH2, NPM1, NPTN, NR1H4, NR1I2, NR2C1, NRG3, NRP1, NT5M, NTRK1, NTS, NTSR1, NYAP1, OGDHL, OGG1, OGT, OIT3, ONECUT1, OOEP, OR10A6, OR2AG2, OR2AT4, OR2T29, OR51B6, OR5AR1, OR6C4, OR6C74, ORMDL1, OXSR1, OXTR, P2RX1, P2RX7, P2RY4, PACSIN1, PAK2, PARD3, PATZ1, PCSK5, PDE11A, PDE6C, PDGFRB, PFKM, PFN1, PGAP1, PGS1, PHETA1, PICK1, PIH1D1, PIM3, PIN1, PINX1, PIP4K2A, PKD2, PKD2L1, PLCB1, PLGLB2, PLP1, PLXND1, PNPLA3, POC1B, PON1, POT1, POU2AF1, POU4F1, POU4F2, PPARA, PPARD, PPM1G, PPP1R11, PPP1R12B, PPP2R5E, PPP3CB, PPP3R1, PPP4R3B, PRDX1, PREX1, PRKCA, PRKCD, PRKCQ, PRKCSH, PRKCZ, PRKD1, PSMB4, PSMC2, PSMC3, PSMD12, PSME1, PSRC1, PTEN, PTGER4, PTGES, PTK2B, PTPN1, PTPRE, PTPRO, PTPRR, PTTG1IP, PUM1, PURA, PYCR1, PYDC2, QSOX1, R3HDML, RAB1B, RAB3GAP1, RAC1, RAD51C, RAP1A, RAP1GDS1, RAP2A, RARB, RARRES1, RASA2, RASSF2, RBBP4, RBMX, REG4, RESF1, RETREG2, RFWD3, RHOC, RMI2, RNF213, RNF214, RNF217, RNF8, ROBO1, ROPN1, RPEL1, RPS25, RPS6KA1, RPS6KB1, RRM2B, RXFP3, RYR3, S100A13, S100A9, S1PR1, SASH1, SCFD1, SCIMP, SCIN, SCN1B, SCN2B, SCP2, SCX, SDHB, SEC13, SELE, SEPTIN7, SERPINA6, SERPINB2, SEZ6L2, SFN, SFRP1, SGK1, SGSM3, SH3D19, SH3PXD2B, SH3RF2, SHH, SHISA7, SHLD1, SHLD2, SHOC2, SIK1, SLC10A2, SLC12A3, SLC15A3, SLC1A3, SLC23A2, SLC24A2, SLC25A12, SLC25A2, SLC2A1, SLC35A5, SLC37A1, SLC37A3, SLC52A2, SLC5A9, SLC7A11, SLIT2, SLITRK3, SLX1B, SMAD3, SMAD4, SMARCA4, SMARCC2, SMC5, SMN2, SMPD1, SNAP25, SNTG1, SNX10, SNX17, SOCS5, SOD1, SOX2, SOX6, SP1, SP100, SPHK1, SPINT1, SRC, SREBF2, SRP9, SSH1, SSH2, SSR1, ST14, STAP1, STAR, STARD13, STAT3, STAU2, STIL, STING1, STK39, STMN1, STT3B, STX3, STX7, STXBP1, STXBP4, SUV39H1, SVIP, SWAP70, SYCE1, SYK, SYNGR3, SYT11, SYT13, SYTL4, TAF1B, TAF4, TARS1, TATDN2, TBC1D10A, TBC1D30, TBCD, TBX18, TBX6, TCF21, TCIM, TERF2, TESC, TESPA1, TET2, TGFB1, TGFB3, THSD7A, TIGAR, TLR2, TLR5, TM7SF2, TMCO1, TMEM119, TMPRSS11A, TMPRSS2, TMTC2, TNF, TNFAIP2, TNFAIP6, TNFRSF21, TNFSF9, TOP1, TP53, TPGS2, TPR, TRADD, TRAF3, TRAK1, TRARG1, TREM2, TRIB3, TRIM24, TRIM32, TRIM41, TRIM62, TRIO, TRPM2, TRPV4, TSC2, TSG101, TSKU, TSSK2, TTC39B, TTLL11, TTLL9, TTYH1, TUBA8, TUBB2B, TYW2, UBE2I, UBE2O, UGT1A3, UGT1A4, UPRT, USP14, USP47, USP9Y, VDAC3, VDR, VGLL4, VIP, VPS25, VPS4A, VWA2, WASHC5, WDTC1, WNT1, WNT2B, WNT3A, WNT7B, WNT9B, XKR5, XRCC1, XRCC3, YTHDF2, YWHAE, YY1, ZBTB16, ZBTB49, ZC3H12A, ZDHHC12, ZDHHC17, ZDHHC20, ZFAND6, ZFP1, ZFP36, ZFP36L2, ZFY, ZNF385A, ZNF480, ZNF596, ZNF655, ZPR1, ZSCAN4

Column: mmc5.xlsx-h_all_v2022_1_Hs_symbols-Unnamed_247
Genes (791): AADAT, AARS1, ABCB8, ACBD3, ACER2, ACKR4, ACTN3, ACTR8, ADAMTS2, ADGRG3, ADIPOQ, ADNP, ADPRM, ADRB2, ADRB3, AGBL3, AGER, AGRP, AGT, AHCY, AHSG, AKR1B1, AKT1S1, ALAD, ALDH1A2, ALDH4A1, ALDH6A1, ALDOA, ALDOB, ALG11, ALG14, ALOX5, ANAPC11, ANAPC2, ANGPT1, ANKRD1, ANXA1, ANXA2, AOC1, AP2A1, APBB1, AQP4, ARHGAP1, ARHGAP20, ARHGAP35, ARHGAP39, ARHGAP5, ARHGAP6, ARID1A, ARL8B, ARRB1, ARRB2, ATOH1, ATP1A1, ATP2A1, ATP6V1E1, ATP7B, AVPR2, AXIN1, BAZ1B, BBS1, BCHE, BCL2L2, BHLHA15, BIRC5, BMP2, BOD1, BOD1L1, BRAF, BRMS1, BTK, BUD31, BYSL, C1QTNF8, C1orf146, C3, C9orf78, CACNG5, CACNG8, CADM1, CALM1, CAPZA1, CARD19, CASQ2, CASR, CASS4, CAV3, CBX1, CC2D1B, CCAR2, CCDC88B, CCL19, CCL3, CCN1, CCN3, CCNB3, CCND1, CCNL1, CCT3, CD177, CD1B, CD274, CD33, CDC14A, CDC20, CDC7, CDH20, CDK1, CDK5R2, CDKL3, CEACAM1, CEP120, CERS3, CFAP161, CHADL, CHD8, CHMP2B, CHMP3, CHMP4C, CHRM5, CIITA, CLASP1, CLEC4E, CNEP1R1, CNOT1, CNOT9, CNPY4, CNTN5, COG7, COX18, CPEB2, CPNE5, CREB3L1, CRIPTO, CRK, CRTAM, CRYAB, CSDE1, CSF2, CSF2RB, CSNK1D, CTDP1, CTIF, CTNNB1, CTSB, CX3CR1, CXCL11, CYP19A1, CYP1A1, CYP26B1, CYP3A7, CYP7A1, DAG1, DAP, DAZAP2, DBT, DCTN2, DCX, DDB1, DDI2, DDIT4, DDRGK1, DDX47, DDX5, DIABLO, DICER1, DKK3, DLG5, DLX1, DLX2, DLX5, DMAP1, DMPK, DNAH1, DNAJC6, DNM2, DUSP14, DUSP6, ECM1, ECT2, EDN1, EDNRA, EEF1A1, EFNA2, EFNA5, EGLN1, EHBP1L1, EIF4E, ELAVL2, ELAVL4, ELMO2, ELOB, EMX1, EPHA4, EPHA5, EPHA7, EPS15, ERBB2, ERCC2, ERCC3, ERCC4, EREG, ERO1A, ESR1, EVX1, EXOSC10, EXOSC4, EZH2, FAM110A, FAM149B1, FAP, FBXL3, FBXL4, FBXO27, FBXW8, FCF1, FERMT1, FES, FGA, FGF10, FGF2, FGFR3, FLI1, FLNA, FLT1, FOXC1, FOXH1, FOXJ1, FOXL1, FOXO4, FSHB, FURIN, FUT1, FYN, FZD3, FZD7, GABRB3, GADD45A, GALR2, GATA1, GATA3, GBX2, GCDH, GDF2, GDI1, GEM, GFAP, GHR, GIT1, GJA1, GLIS3, GMFB, GNAI2, GNB2, GOLGA4, GP1BA, GP1BB, GPBAR1, GPI, GPR148, GPR31, GPR35, GPRASP3, GPX1, GREM1, GRIK3, GRK2, GRK4, GRM5, GRN, GSPT1, GSTM3, GTF2H5, H2AC18, H2AC6, H2BC17, HAT1, HAUS8, HEATR1, HERPUD1, HIP1, HKDC1, HLA-DMB, HLA-DPA1, HOXD3, HPS6, HRAS, HSF1, HSPA8, HTR1A, HTR2B, HTR3D, HUS1, HYCC1, IBTK, ID2, IDH1, IFI16, IFNG, IFNL2, IFT172, IGFBP1, IGFBP4, IGFBP5, IGSF11, IL10, IL13, IL17A, IL1A, IL6ST, IL9, INS, INSIG2, INSR, INTS1, INTS3, IPCEF1, IRS1, ISG20, ISL1, ISLR2, ITGA4, ITGAM, ITGAV, ITGB6, ITK, ITPR2, JAK2, JAKMIP3, JAM3, JMJD6, JUN, KAT2A, KCNA1, KCNA6, KCNB1, KCNB2, KCNG2, KCNH6, KCNJ13, KCNJ5, KCNJ6, KCNN2, KDM6B, KEAP1, KIF14, KIF1A, KIF1C, KIF2B, KIF5C, KIT, KLK7, KMT2A, KNTC1, KRAS, KRT16, LACC1, LARS1, LBP, LCN2, LCN6, LEP, LEPR, LETM1, LIMD1, LIN7A, LMO2, LPAR1, LPIN2, LZTFL1, MAGEL2, MAP1B, MAP1LC3B, MAP2K3, MAP3K11, MAPK8IP3, MAPK9, MBTD1, MCM7, MDM4, MECP2, MECR, MEGF8, MICAL1, MID1IP1, MKRN2, MKS1, MLEC, MLH1, MMP9, MND1, MORC2, MOS, MPP3, MRPL32, MRPL4, MRPS23, MSGN1, MSH4, MT-ND6, MTCL1, MTDH, MTMR12, MTMR3, MTOR, MTR, MXRA7, MYCBP2, MYH11, MYL1, MYO3A, MYOC, MYOG, NABP2, NAE1, NCBP2, NCK1, NDST1, NDUFA10, NDUFA13, NDUFA3, NDUFS1, NDUFS8, NECTIN2, NECTIN4, NEK7, NEURL1B, NFATC4, NFYA, NKX2-3, NLGN1, NLGN3, NLRP1, NLRP14, NLRP4, NOCT, NOTCH2, NPAS2, NPHP4, NPHS1, NPM1, NPPC, NPY5R, NR1D1, NR1I3, NRG4, NSF, NTSR1, NUCB2, NUDT2, NUP43, OGT, ONECUT1, OR10A2, OR10H3, OR1I1, OR2W1, OR4X1, OR51B5, OR51M1, OR52A1, OR5AP2, OR6C3, OR7A5, OR8S1, ORMDL3, OSBPL2, OVOL2, OXT, P2RX7, P2RY6, PAK1, PAK3, PAN2, PAQR3, PAQR5, PAXIP1, PBRM1, PBX1, PCBP2, PCDH12, PCDH15, PCYT1A, PDS5A, PEBP1, PELI1, PF4, PFN2, PGAP4, PHAF1, PHETA2, PHF23, PHLDB2, PI4K2B, PIAS4, PICALM, PIK3R1, PINK1, PIP5K1A, PKD1, PKLR, PLA2G15, PLA2G1B, PLA2G3, PLA2G6, PLGLB1, PML, PNCK, PNP, PNPLA8, POGLUT2, POLDIP2, POLR2J2, POU4F2, PPARA, PPARD, PPARG, PPM1K, PPP1R1A, PPP2R1B, PPP3R2, PPP6C, PPT2, PRDX2, PRDX6, PRIM1, PRKAG1, PRKAR1A, PRKCA, PRKCB, PRKCE, PRKCG, PRKCZ, PRKDC, PRKN, PRMT1, PRNP, PRR7, PSEN1, PSMD13, PSME2, PSPC1, PTAFR, PTGFR, PTN, PTPN11, PTPN2, PTPN6, PTPRD, PTPRF, PTTG1IP, PUM2, PWWP2B, RAB11A, RAB15, RAB21, RAB27A, RAB4B, RAB6D, RAB7A, RABGEF1, RAD17, RAD52, RAE1, RAF1, RAN, RANGRF, RAP1B, RAP2B, RAPGEF1, RAPGEF2, RARG, RASA1, RASGRF1, RASSF2, RB1CC1, RBM46, RBPJ, RBX1, RCC2, REEP3, REG4, RENBP, RGP1, RGPD8, RHO, RHOD, RHOF, RHOU, RICTOR, RIPK1, RNF125, RNF135, ROBO2, RPH3AL, RPL14, RPS15A, RPS27, RPS6KA2, RTN3, RUBCN, RUNX2, RUVBL1, RYR1, S100A12, SBNO2, SCAMP5, SCARB1, SCIN, SCN2B, SCN3B, SCN4A, SDHC, SEC14L3, SELENOS, SELP, SEMA3D, SEMA3E, SENP5, SEPTIN5, SERP1, SERPINH1, SERTAD2, SFRP2, SGCA, SH3GL1, SHARPIN, SHISA9, SHPRH, SIDT2, SIGLEC5, SIRT1, SLA2, SLAMF1, SLC11A1, SLC12A6, SLC12A8, SLC13A2, SLC18A3, SLC22A17, SLC23A1, SLC25A11, SLC25A22, SLC25A53, SLC26A5, SLC27A6, SLC2A4, SLC35D1, SLC38A11, SLC38A2, SLC39A12, SLC39A6, SLC44A4, SLC4A3, SLC4A4, SLC6A1, SLC6A5, SLC7A3, SLC9B1, SLF2, SMAD1, SMARCD1, SMC6, SMPDL3B, SMYD1, SMYD3, SNRNP70, SNX19, SOCS3, SORL1, SOX15, SOX4, SOX6, SPAG4, SPARC, SPO11, SPP2, SPRED1, SPTLC2, SPTSSB, SRC, SRD5A1, SRRT, SSB, SSH1, SSR2, SSTR5, ST3GAL2, STAP1, STAT5B, STAT6, STAU1, STK32C, STOM, STOX1, STX19, STX1A, STX4, STX5, SUCO, SULF2, SUPT20H, SUPT6H, SUZ12, SYT1, SYT10, SYT9, TAF4B, TAOK3, TASOR, TAT, TBC1D2B, TCAF2, TCF7, TCOF1, TENM3, TENM4, TFRC, TGFBR1, TGM2, TKTL2, TLE5, TLR2, TMBIM1, TMEM100, TMEM109, TMEM33, TMTC3, TNFRSF11B, TNFRSF14, TNFRSF1A, TNFRSF1B, TNIK, TOP2A, TP53BP1, TPM4, TPR, TRAF6, TRH, TRIAP1, TRIB3, TRIM44, TRPM4, TRPS1, TRPV1, TSC1, TSNARE1, TSPO2, TSSK2, TTC4, TTLL13, TTN, TTYH1, TYSND1, TYW5, UBB, UGP2, UHMK1, UNC119, USP40, USP47, USP6, VAMP1, VEGFD, VIP, VPS33B, VPS37D, VPS4B, VWA1, VWA2, WNT4, WNT5A, WNT8A, WNT9A, WT1, XKR9, XRCC5, XRCC6, XYLB, YTHDF3, YWHAH, ZBED1, ZDHHC24, ZFP36L1, ZFYVE19, ZNF207, ZNF519, ZNF534, ZNFX1, ZP3, ZWILCH

Column: mmc5.xlsx-h_all_v2022_1_Hs_symbols-Unnamed_248
Genes (781): ABCA1, ABCG8, ABL1, ACACB, ACAD9, ACBD6, ACE2, ACTC1, ACTN2, ADAM17, ADCY4, ADCY5, ADGRV1, ADIPOR1, ADPGK, AGO1, AGO4, AGPAT5, AICDA, AKAP11, AKAP8L, AKT2, AKT3, ALAD, ALG1, ALG12, ALK, AMFR, ANGPT1, ANGPT4, ANK1, ANK2, AP1M2, APBB1IP, APBB2, APC, APEX2, APP, APPL2, ARFIP1, ARHGAP6, ARHGDIA, ARIH1, ARNT, ARV1, ASAH2, ASB16, ASXL1, ATF7IP, ATMIN, ATP13A4, ATP2B4, ATP5F1B, ATP5MGL, ATP7A, ATRN, AURKA, AVP, AZGP1, B2M, BAK1, BAX, BBS2, BBS4, BCAR3, BCAT1, BCL10, BCL2, BEST1, BHLHE41, BID, BLOC1S6, BMP1, BRCC3, BRDT, BRK1, BTG2, BTLA, C1QBP, C3AR1, CACNG4, CACNG7, CACNG8, CALM2, CAMK1, CAMK2D, CAMK4, CANX, CASP1, CASP3, CASQ1, CAV1, CCL19, CCL21, CCL3, CCN3, CCNY, CCP110, CCT8L2, CCZ1, CD1C, CD200, CD38, CD40, CD6, CDC25B, CDC26, CDC40, CDC45, CDC7, CDC73, CDH19, CDK1, CDK13, CDK5R1, CEACAM6, CFB, CHAC1, CHST2, CISD1, CKAP5, CLOCK, CMTM6, CNTNAP1, COMMD1, COPG2, CORO1B, CRKL, CRLF3, CRLS1, CSDE1, CSF2RA, CTDP1, CTSB, CTSC, CTSD, CXADR, CXCL2, CXCR5, CYB5R4, CYCS, CYLC1, CYLD, CYP1A2, CYP1B1, CYP27B1, CYP2A13, CYP2D6, CYP51A1, CYP8B1, CYS1, DAB2, DAPK1, DBP, DCLRE1A, DCN, DCXR, DDIT3, DDR2, DDX11, DDX39B, DDX55, DDX60, DECR2, DEFA1B, DEFB106B, DEK, DGKA, DGKG, DHX8, DIS3L2, DLGAP5, DLX2, DLX4, DMRTA2, DNAAF5, DNAH1, DNAJB11, DNM1, DNM2, DNMT1, DOCK8, DOLK, DPAGT1, DRC1, DRD2, DTL, DTNB, DTX3L, DUSP7, DYNC2I1, EDN2, EFNA3, EFNA5, EGF, EGR2, EIF2S3B, EIF4G1, ELAVL1, ELP3, EMX2, EPGN, EPHA4, EPHA7, EPHB1, EPHB2, EPO, EPOR, EPS8L2, ERBB2, ERCC3, ERI1, ERP44, EXD1, EXOC7, EZH1, F2, F3, FBLN1, FBXO2, FBXO7, FER, FEZF1, FGB, FGF1, FGF3, FGFR2, FGG, FKBP1A, FLNA, FLT3, FLVCR1, FOXH1, FOXJ2, FOXO1, FOXO3, FOXP3, FRK, FRS2, FTH1, FURIN, FYCO1, G3BP2, G6PC1, G6PC2, GABRG2, GAS2, GAS2L3, GAS6, GATA2, GATAD2A, GBP1, GDNF, GFPT2, GFRA1, GGA3, GGPS1, GHRHR, GLIPR1, GLIS3, GLRA3, GLT6D1, GLYATL2, GNAI2, GNB3, GNG3, GOLGA8A, GP1BB, GPM6A, GPR18, GPR32, GPRC5A, GPSM3, GREM1, GRIA1, GRIK4, GRIN2D, GRM7, GRN, GSK3B, GSS, GSTM4, H2AC19, H2BC12, H2BC18, H2BC21, H2BC4, H3-3A, H3C6, HABP4, HAMP, HAS1, HAS2, HGS, HIPK1, HIPK2, HLA-DOA, HLA-DPB1, HNRNPH3, HOPX, HORMAD1, HORMAD2, HOXD4, HRG, HSD17B12, HSF1, HSP90AA1, HSPA1A, HTR1B, HTR1F, HTR2B, HYAL1, ICOS, IDH2, IDS, IFI35, IFI6, IFNL3, IFT122, IGFBP6, IL16, IL18, IL1B, IL34, ING1, INHBA, INPP5F, INPP5J, INSR, IQGAP3, IRAK1, IRF3, IRGM, ITCH, ITGAM, ITGAV, ITGB1, ITGB3, ITGB7, ITPA, ITSN2, JAK2, JAKMIP1, KANK4, KAT2A, KCNA5, KCNA7, KCNE2, KCNJ14, KCNJ8, KCNK2, KCNMB1, KCNN3, KCNT1, KDM1A, KIAA0319, KIF14, KIF1A, KIF25, KLF7, KLHL3, KLK3, KLRB1, KPNA6, KRAS, KY, LAMB1, LAMP2, LCK, LDLRAD4, LEMD2, LEP, LEPR, LGALS8, LHCGR, LIG4, LIN7B, LOC102724971, LRIG2, LRP6, LRRC7, LZTR1, MACROH2A1, MAGEA2B, MAGEA3, MAGEL2, MALRD1, MAP1LC3C, MAP2, MAP2K5, MAP3K9, MAP4K2, MARCHF9, MAS1, MCF2, MCM3AP, MEF2A, MEF2C, MESP1, METTL1, MEX3A, MFN2, MGAT4D, MICU3, MIER3, MIS12, MLLT1, MMP2, MNAT1, MOV10, MPC2, MPIG6B, MPRIP, MRPL11, MRPS11, MRPS7, MSH5, MSN, MST1, MST1R, MTDH, MTOR, MYC, MYL2, MYLK3, MYMK, MYO3B, MYOCD, NCAM1, NCBP2, NDUFA5, NDUFAB1, NDUFV2, NEDD4, NEK9, NEUROD1, NEUROG1, NF2, NFYB, NGFR, NLGN3, NMBR, NOG, NOMO1, NPM1, NPPA, NPPB, NR1D1, NR4A2, NRTN, NSFL1C, NSUN2, NTF3, NTF4, NTRK1, NTSR2, NUP88, NUP98, NVL, OAS1, OAZ1, OR10AG1, OR10H2, OR2T6, OR51Q1, OR52E4, OR6C6, OR6S1, OR8J1, OTC, OTOG, OTUB2, OTULIN, OVCH2, P2RX4, PAF1, PAFAH1B2, PAK1, PARP1, PCDH11Y, PCDHGA12, PDE12, PDXP, PDZD7, PEAR1, PF4, PGM2L1, PHLDB1, PICK1, PIDD1, PIK3CA, PIK3R1, PIK3R2, PIK3R3, PINK1, PITPNM1, PJA2, PKD2, PKHD1, PKM, PKN3, PLA2G10, PLA2G2D, PLA2G4A, PLEKHA1, PLEKHG1, PLK1, PLPP1, PLPP6, PLXND1, PMEPA1, PMPCB, POLB, POLE, POU2F2, PPARD, PPARG, PPM1B, PPP1R12A, PPP1R2, PPP1R9B, PRICKLE1, PRKAA1, PRKACA, PRKAR1B, PRKCA, PRKCB, PRKCE, PRKCH, PRKCI, PRKDC, PRKN, PRNP, PRR5L, PSEN1, PSMD10, PSMD14, PTAFR, PTDSS2, PTEN, PTH, PTK2, PTN, PTPRG, PTPRO, PUM2, RAB11FIP5, RAB12, RAB24, RAB27B, RAB38, RAB3D, RAB44, RABEP1, RABGEF1, RAD21, RAD51B, RANBP2, RAP1B, RAP2A, RARRES2, RASA1, RASA2, RASGRF2, RB1, RBP4, RCC2, RECQL5, RETSAT, RGS6, RHOA, RHOT1, RIMS1, RIMS2, RIN3, RIPK1, RIPK2, RMP64, RNF111, RNF167, RNF19B, RNF208, RO60, ROBO2, ROCK1, RPS27L, RPS6KA2, RPS6KA3, RRM1, RS1, RSRC1, RTF1, RTP2, RYR2, S1PR3, SAMD1, SAMD7, SAMHD1, SART3, SCFD1, SCIN, SCN4B, SDHD, SDK2, SEMA4C, SEPHS2, SEPTIN4, SERPINB7, SERPINE1, SETD1A, SFRP4, SFTPA1, SGCB, SHANK1, SHC1, SHOC1, SIK3, SIRT1, SIRT6, SIRT7, SKA3, SLC12A2, SLC12A6, SLC13A4, SLC1A1, SLC1A4, SLC23A2, SLC23A3, SLC24A1, SLC25A44, SLC25A48, SLC26A6, SLC27A1, SLC29A4, SLC2A1, SLC40A1, SLC4A1, SLC51A, SLC5A6, SLC5A8, SLC6A20, SLC6A5, SLC9A7, SMAD2, SMAD3, SMARCA2, SMARCA5, SMARCD2, SMCR8, SMG6, SMG7, SMNDC1, SMPD3, SNRPA, SNTG1, SNX7, SOX10, SOX4, SOX9, SPC25, SPO11, SPON1, SPP1, SPTA1, SREBF1, SRF, SRSF12, SSR3, ST3GAL1, ST6GAL2, ST8SIA2, STAC3, STAT3, STC2, STIM1, STK39, STK4, STX2, STXBP1, SUMO1, SUN2, SUSD4, SYK, SYN2, SYT10, TAB2, TAB3, TAF6, TAF9B, TANC2, TAP1, TBC1D9B, TCP11, TDO2, TECR, TEK, TEX15, TGFB1, TGFBR2, THBS1, TIA1, TICAM1, TLR4, TLR8, TLR9, TMED9, TMEM119, TMEM165, TMEM201, TMEM67, TMUB1, TNFSF14, TNFSF4, TOMM7, TOP2B, TP53, TP53INP2, TPX2, TRAF2, TRIM15, TRIM35, TRIM62, TRPM2, TRPM7, TRPV1, TRPV2, TSC1, TSGA10IP, TSPO, TSPY1, TSSK2, TTC36, TTLL8, TUBG1, TUBGCP6, TXN, UACA, UBC, UBE2D3, UBE2M, UBR1, UCN2, ULK3, UROC1, USP10, USP33, USP7, VAMP2, VAV1, VAV3, VCAN, VEGFD, VPS39, VSNL1, WASHC5, WDR83, WFS1, WNK3, WNT3A, WNT8B, WNT9B, XCL1, YBEY, YIPF5, YLPM1, YY1, ZBTB1, ZDHHC23, ZEB1, ZFP36L2, ZFPM2, ZGPAT, ZHX2, ZMIZ1, ZMIZ2, ZNF281, ZNF366, ZNF578, ZNF580, ZNF705D, ZNF883

Column: mmc5.xlsx-h_all_v2022_1_Hs_symbols-Unnamed_249
Genes (778): ABCC10, ABCG5, ABL1, ACE2, ACER3, ACOD1, ACTA1, ACTL6B, ACVRL1, ADAM17, ADGRE5, ADH4, ADRA2C, AGO1, AIFM1, AKAP12, AKR1B1, AKT1, AKT3, ALDH1A3, ALG10B, ALKAL2, AMHR2, ANAPC2, ANGPT2, APOC1, APP, ARAP3, ARG1, ARHGAP11B, ARHGDIA, ARHGDIB, ARHGEF1, ARHGEF6, ARID1A, ARIH1, ARL6IP4, ATF6, ATP10B, ATP1A1, ATP1A2, ATP2A2, ATP5MF, ATP6V0A4, ATP6V0B, ATXN7, AURKC, AVP, B2M, BACE1, BAD, BAG2, BAIAP2L1, BANK1, BARD1, BARHL1, BBC3, BCAT2, BCL2, BCOR, BDH2, BEX4, BID, BIN2, BIN3, BLOC1S6, BMAL1, BMP2, BMP4, BMP6, BORCS6, BPNT2, BRAF, BRAP, BRCA2, BRME1, BRSK2, BSG, BSPRY, BTK, BUB3, C1QBP, C2CD3, CA2, CACNA1A, CACNG6, CACNG7, CACUL1, CALM3, CALML4, CALY, CAPN2, CARD8, CARTPT, CASP10, CASQ2, CBLIF, CBS, CC2D1B, CCAR2, CCL2, CCL21, CCL5, CCNF, CCR2, CD14, CD1D, CD300LF, CD84, CEMIP, CENATAC, CENPP, CEP290, CEP295, CFAP96, CHD7, CHMP2A, CHMP4B, CHRNA3, CHST1, CHST7, CHSY3, CISD2, CLASP2, CLDN17, CLN6, CLN8, CLSTN2, CNOT7, COL8A2, COMMD1, COPS9, COQ2, COX18, COX4I2, CPB2, CRY1, CSF2RB, CSF3, CSK, CTSD, CUL9, CX3CL1, CXCL10, CXCL16, CXCL17, CXCL3, CYC1, CYFIP1, CYLC2, CYP17A1, CYP1B1, CYP2B6, CYP3A4, CYP3A43, CYREN, DAAM1, DAB1, DAB2, DAB2IP, DACH1, DACT2, DALRD3, DAO, DAW1, DAXX, DCDC1, DCST1, DDIT3, DDIT4, DDX39B, DDX5, DEFA1, DEFB105B, DGKB, DGKQ, DIPK2A, DLX3, DMPK, DMRT1, DNAJA1, DND1, DNLZ, DNMT3A, DOCK1, DOCK5, DOK7, DPF2, DRC3, DRD1, DRD3, DSCC1, DSTYK, DTNBP1, DTX1, DUSP22, DVL1, DYNC1LI1, DYNLT2B, EDN1, EDN3, EFNA4, EFNA5, EFNB2, EFNB3, EGF, EGFR, EID3, EIF4E, EIPR1, ELAVL1, ELAVL3, EN1, ENDOG, EPHA2, EPHA8, EPHB2, EPM2A, EPO, EPRS1, EPYC, ERBB2, ERCC4, EREG, ERRFI1, ESR2, ETAA1, EXOC7, EXOG, EYS, EZH2, F2RL1, F2RL3, FABP4, FADD, FANCM, FASTKD4, FBXL15, FBXL2, FBXL6, FBXO2, FBXW8, FCGR1A, FDX2, FERMT1, FES, FGF18, FGF19, FGF2, FGF4, FGR, FKBP1A, FKBP1B, FKBP4, FKBP6, FKRP, FLNA, FLNB, FLT4, FLVCR1, FMNL1, FNDC3A, FOSB, FOXJ1, FOXK2, FOXO1, FOXO3, FREM2, FTL, FUT7, FXYD7, FZD5, G6PD, GABRR3, GALP, GATA1, GATA4, GBP3, GBX1, GC, GDF9, GET4, GFAP, GFI1, GFI1B, GFRA2, GGA3, GHRL, GHSR, GINS1, GNAI3, GNG3, GNPTAB, GNS, GOLGA8G, GP5, GPLD1, GREB1L, GRIK5, GRIN1, GRK2, GSK3A, GSTA1, GSTZ1, H2AC12, H2BC13, H3-3B, H3C7, HAO2, HAS2, HAS3, HAUS2, HCAR2, HCN3, HCRTR1, HDAC4, HDAC7, HES1, HEY1, HLA-DOB, HLA-DQA1, HMCN1, HOXD9, HPCA, HRAS, HRG, HSBP1, HSP90AB1, HSPA1B, HTR1D, HTRA2, ID3, IDH3A, IFIT1, IFNG, IFNL1, IHH, IL1B, IL2, IL20, INA, ING4, INHA, INHBA, INHBB, INO80B, INSIG1, IRS1, ITGAX, ITGB2, ITGB6, ITGB8, IZUMO1R, JAK2, JPH1, KCNA10, KCND3, KCNJ15, KCNJ9, KCNK3, KCNMA1, KCNN4, KIF20B, KIF6, KIFBP, KIT, KLC2, KLRC1, KRT17, KRT23, KRT28, KRT73, KSR2, L1CAM, LAMC2, LAMTOR2, LCP2, LDLR, LDLRAP1, LDOC1, LEPR, LFNG, LGALS12, LGALS9B, LMAN2L, LRP5, LRRC32, LRRC8E, LTF, LY6G6F, LYN, MAL, MAP2K1, MAP2K6, MAP3K10, MAP3K3, MAPK11, MAPK8, MAPT, MARVELD2, ME1, MET, METTL3, MEX3C, MFSD2A, MGMT, MGST2, MIA3, MLH3, MLLT3, MMD, MMP3, MON1A, MPST, MRE11, MRPL41, MRPL46, MRPL9, MRPS28, MS4A1, MSX1, MT3, MTA2, MTBP, MTIF3, MUC2, MYH1, MYL3, MYLK2, NALCN, NANOG, NANOS2, NAP1L1, NCAM2, NCAN, NCF2, NCK1, NCK2, NCKIPSD, NDUFA12, NDUFA6, NDUFB1, NDUFV3, NEDD8, NEK7, NELFB, NEUROD2, NFYC, NGF, NKX3-1, NLRP6, NODAL, NOG, NR1D1, NR2E1, NR2F2, NRAS, NRG1, NRP1, NTF3, NTHL1, NTRK3, NUMB, OAS3, OAZ2, OBSCN, OGG1, OGT, OMP, OPHN1, OPTC, OR10H1, OR10H5, OR1L4, OR51I1, OR5D13, OR5J2, OR6C2, OR6N2, OR6V1, OR7A17, ORMDL3, OTULIN, OVCH1, OXCT1, P2RX7, PAK6, PALS1, PAN2, PAN3, PARL, PAWR, PAX5, PAXIP1, PCYT1B, PDE1B, PDE7B, PDLIM7, PDZD11, PER2, PEX19, PEX5, PF4V1, PHF10, PHLDB1, PI4K2A, PIGG, PIK3R1, PIPOX, PKD1L3, PKN1, PLA2G10, PLA2G1B, PLA2G2D, PLAT, PLCG2, PLCL2, PLEKHF1, PLPP2, PLRG1, POLR2D, POLR2I, POU4F1, PPARG, PPFIA1, PPIA, PPP2R1A, PRDX6, PREX1, PRKAA2, PRKACB, PRKCA, PRKCD, PRKCI, PRKCQ, PRKD1, PRKG1, PRKN, PRKX, PRND, PROM2, PRSS12, PSMA6, PSMB8, PSME3, PTGIR, PTGS2, PTK2, PTK2B, PTPA, PTPN2, PTPRH, PTPRN, PWWP2B, PYGO2, QSOX1, QTRT2, RAB11A, RAB19, RAB3GAP1, RAB3GAP2, RAB8A, RAC1, RAD51, RAD54L, RAG1, RAP2B, RAPGEF6, RASGRF1, RBBP6, RBM45, RBPJ, RCL1, RCN3, REC8, RELA, REST, RGPD6, RGS1, RHOQ, RIF1, RNF168, RNF34, RNF40, ROCK2, ROM1, ROPN1, RPGRIP1L, RPH3AL, RPL10L, RPL35, RPL5, RPS15, RPS6KB1, RRAGD, RRM2, RRP1B, RUNX1, RYR3, S1PR3, SAMD4A, SART1, SASS6, SCARA5, SCFD2, SCN5A, SCRIB, SDK1, SDK2, SEMA3F, SEMA4C, SEMA5A, SEMA6D, SEPHS1, SEPTIN5, SEPTIN7, SERPINE1, SETDB1, SFRP5, SGCD, SGSM2, SGTB, SHMT1, SHPK, SHTN1, SLC11A1, SLC15A4, SLC16A1, SLC16A14, SLC17A8, SLC1A1, SLC1A5, SLC23A1, SLC25A11, SLC27A1, SLC41A3, SLC44A5, SLC4A4, SLC5A8, SLC60A2, SLC6A2, SLC7A5, SMAD1, SMAD3, SMARCA4, SMARCD3, SMOC2, SNRPA1, SNTG2, SNX25, SNX33, SNX4, SOAT2, SOCS1, SOCS5, SOHLH2, SOX10, SPESP1, SPG7, SPHK2, SPO11, SPP1, SPRY4, SRC, SRF, ST13, ST14, ST3GAL2, STAP1, STAT4, STEAP2, STING1, STK3, STXBP4, STYXL2, SUFU, SULF1, SYDE2, SYN2, SYNJ2BP, SYS1, SYT1, TAF7, TAL1, TAP2, TASOR, TBX21, TCF23, TDRD1, TENT2, TEX14, TEX264, TFAP2B, TGFB1, TGFB2, TGFBI, TH, THOC6, THRAP3, THY1, TIAM1, TIFAB, TIGAR, TLR7, TMEM259, TMEM39A, TNFSF13, TNFSF14, TNFSF4, TNIK, TNKS, TOMM70, TOP2A, TOP3A, TP53INP1, TPH1, TRAF6, TRARG1, TRIM49D2, TRIR, TRMT1, TRNT1, TRPM2, TRPM4, TRPM7, TRPV4, TRPV5, TSC1, TSG101, TSPO, TSPY9, TTC12, TTC39B, TUBB4B, TUBG2, TXN2, UBASH3B, UBE2L3, UBQLN1, UBR2, UBXN2A, UBXN4, UCK1, UCP1, UFL1, UMOD, UNC119, USP50, USP7, VAMP3, VAMP7, VPS35, VPS8, VSNL1, WDR1, WNT10B, WNT16, WNT3A, WNT4, WNT5A, XCL1, XPO1, XYLB, YIPF1, YTHDF2, YTHDF3, YY1, ZBTB1, ZDHHC17, ZDHHC2, ZFP36L1, ZFP57, ZNF169, ZNF385A, ZNF418, ZNF836, ZSWIM2, ZZZ3
